Paper: PMC6824562 (part 1 of 2)
Gene lists read by software from the paper's tables and supplementary files (Rummagene). Names were converted to human gene symbols, whatever the organism studied; row order is not kept.

Column: pone.0224148.s006.xlsx-Quantified-Gene_Symbol
Caption: same reference proteome, thereby maximizing the number of detected proteins. We identified 3219 proteins (**S1 Table**)  Proteins identified and quantified in the MS experiment.Sef of proteins identified in the MS experiment, and subset of filtered proteins associated with at least 2 valid quantification values in all four cell lines, which were kept for expression analyses.(XLSX)  Click here for additional data file
Genes (1175): HSDL2, LARP1, RANBP1, YWHAG, DHX15, EIF2A, ANXA6, EEF1B2, WARS1, PIN1, CBX1, STUB1, UBE2K, HNRNPAB, SEC22B, XRCC6, GMPS, CSRP1, PYCR2, TMED7, ACSL3, DCTN1, PSMB5, UBQLN1, PCBP2, KIF5B, LRRC40, CAT, HADHB, CTSD, TPT1, PFAS, ACP1, CCAR1, IPO7, NPC1, NARS1, ILF2, PPM1G, MLEC, EIF3F, NDUFB4, EIF3L, PDIA3, ANXA4, LTA4H, GALNT2, ITGA3, CCT3, VDAC2, DTD1, COPB2, SLC25A22, KHSRP, HSD17B10, RPL23, VAT1, SUPT6H, NUP205, ACTN1, SERPINH1, USP14, COLGALT1, MIA3, PPA2, USO1, BLTP2, GNB1, TXNDC12, AP2B1, EIF3G, NAA38, MAP1B, XPO1, DDX39A, GSN, RPS3A, RPN1, RPL38, HCFC1, EDC4, TAF15, UFC1, ILF3, HMGB2, CCT8, APEX1, UQCRC1, SFN, CRYZ, CEBPZ, PRDX4, UQCRQ, CAND1, PITPNB, SNX1, SPTAN1, GRSF1, COPZ1, TMEM33, PSMA4, NAA50, IARS2, KTN1, RPS3, CNPY2, BAG2, RFC4, ISG15, NPM1, RPS6KA3, SF3B1, ATP5F1C, RPL35A, TUBB, SNW1, ACTR1A, SGTA, TUBB4B, PUF60, ADAR, KIFBP, CD9, SCARB2, GALK1, C1QBP, ATIC, SLC3A2, SUCLA2, RPS15, PRPF8, NANS, PSME1, RTN3, GDI2, KPNA4, NCEH1, PSMA3, SCP2, MTDH, NONO, ACADVL, RPL13, ABHD14B, CFL1, UCHL1, SSR4, SF1, GANAB, BSG, PRKAR1A, DNM2, PPIA, ARPC3, RDH11, KRR1, FAM162A, RPS19, HNRNPD, SRP72, RPS15A, SHTN1, COX4I1, STAT1, ITGB6, PDAP1, BAG6, COPS4, TIMM44, PSMD12, HSD17B11, HDHD5, PSMB6, FASN, ATP2B1, IPO5, RPL5, FH, RAB2A, DIABLO, MGST1, UCHL5, AIMP1, RAB3D, SDHB, PSMB2, CAPZA1, CPNE1, ARPC1B, FUBP1, RBBP7, TUBA1C, FAU, HYOU1, ERLIN1, PDLIM1, EIF5, EHD4, CORO1B, SUGT1, PAK2, SMC1A, RBM8A, RPS10, DHRS7, CKAP5, CSTF2, PFKL, SNRPE, EDF1, CAPZA2, RDX, GOT1, ATP1A1, SCO1, BLVRA, HNRNPM, ARL6IP1, HSPA6, COPB1, BCAP31, SEC13, PDCD10, DIAPH1, MAPRE1, PPIB, ABCF1, LANCL1, NUDT5, RPL3, SEC24C, NAMPT, ATP5PB, CDK1, CKAP4, ESYT1, DLST, FTSJ3, EIF2S2, TCERG1, EIF3E, LGALS1, RPS25, HIC2, SPTBN1, TXN, CNOT1, HADHA, PRPF6, TWF2, GFPT1, VBP1, SLC25A1, TJP1, UQCRC2, RPL27A, PSMD9, UGP2, EHD1, PPP1R12A, PSMC4, TBCD, MYDGF, PGLS, CARS1, DDOST, PRDX5, SLC25A5, ARCN1, ACLY, RPL18A, ALDH4A1, IDH2, EIF4B, PRMT1, SRSF1, FXR1, TPM3, ECH1, CPSF6, TGM2, ALYREF, GAPDH, MCM3, YWHAQ, DDX17, GET3, FKBP4, HSPA1A, CCT7, SEC23A, HSPBP1, TMEM109, HDLBP, SNRPA, LDHA, NEMF, RAB5B, HK1, TUBB3, SNRNP70, PSMD1, NUP155, PGAM1, SF3A3, IMMT, RPA1, PRDX2, EIF4A1, UBE2I, ANP32E, ACAT2, OXCT1, PPA1, H1-0, PSIP1, HIBADH, RPL14, MAGED2, EFTUD2, FKBP1A, SNRPD3, ATP1B3, LMNB2, ALDOC, RUVBL2, EPHX1, RNPEP, PSMA5, SNX3, PRDX6, EIF5B, PRKCSH, SLC25A6, RPL27, TOMM70, RPS21, MTA2, FEN1, NDUFA13, HNRNPR, STOML2, PSMD6, MSN, KRT18, CTSA, LSM2, PSMA6, ELOC, NSF, CYB5B, LDHB, NUP210, NOP56, MCM5, DNM1L, HSP90AA1, SF3A1, CHERP, HSPA4, CHCHD3, KARS1, P4HA1, MYH9, GCLM, ACOT13, EEF2, NQO1, RPL12, PFDN5, RPS4X, MYOF, NOP2, ATP5PD, CISD2, RPL24, CSE1L, RAB1A, ECHS1, DCTN2, SORD, SMC3, RPS14, SYNGR2, VARS1, RAB18, HNRNPUL2, GNAI2, RPL11, PSME2, NACA, NOLC1, SART1, AARS1, TRAP1, SBDS, FSCN1, SCFD1, PYCR1, UBE2V1, EIF4E, XPO7, NNMT, CCT5, PRKDC, YWHAE, SPR, UBE2M, UGGT1, JUP, DNAJC7, ACIN1, TSN, NAP1L4, HNRNPU, UBE2O, CHMP2A, ARPC4, AK4, RPS9, EXOSC4, AHNAK, MYL6, SNU13, SRSF7, CDC42, AKR1A1, DPP3, COPA, TCOF1, XRCC5, PKM, CAD, RAB14, PGM2, RPL13A, ABCE1, MRPS7, ERP29, PPP1CB, NAXE, PSPH, SERPINB6, CIAPIN1, CTPS1, SRP14, DSTN, CCT4, CYC1, ARF4, ANXA1, S100A6, AIMP2, P4HB, SLC25A3, ARPC2, SDHA, PLS1, GOT2, ERO1A, NUDT21, SUB1, SUPT16H, ELOB, PGM1, OGDH, PYGL, RTCB, ATP5MK, DNAJB1, DDX39B, PPP1CA, PCBD1, GPS1, GCN1, SRP54, SLC1A5, RPL17, IARS1, STRAP, PSMA7, AP1G1, LASP1, AK2, VPS29, EIF4G2, ENAH, NIPSNAP2, BOLA2, GFUS, DUT, IDH3A, RPL7, FDPS, DDX6, USP7, STIP1, RPS24, PTBP1, TOP2B, OTUB1, PRDX1, PCMT1, IPO4, PPIF, HUWE1, UPF1, THRAP3, HNRNPC, NEDD8, CCAR2, REXO2, CAST, HNRNPL, H1-5, FUBP3, XPOT, TARS1, PGD, SF3B6, RNH1, HDGF, UBE2S, RPS5, OAT, RPL10A, PSMD14, RPL30, DCXR, CFL2, SAFB, EMD, COX6C, PLEC, EIF3A, RAD23B, AHCY, MTREX, BZW2, ATXN2L, ANP32B, CALU, COX6A1, THEM6, PARP1, EZR, RAN, ETFB, RPS28, PSMD13, SEC63, TOMM22, RANGAP1, MAP4, GNL3, PHB2, DAD1, MCM4, ACO2, CUL4B, PSMC6, NASP, GATD3, MAP2K2, PHB1, RPL34, DENR, SKP1, HSPE1, ANXA11, ANXA5, TPM4, NES, AK1, TJP2, ATP6V1A, PDCD6, AP3B1, SYNE1, ALDOA, DAZAP1, RPL26, ATAD3A, ARHGDIA, SWAP70, PSPC1, MAT2A, SRRT, PSMC1, STAU1, MAOA, ADH5, TRIP13, CCT6A, PSMD11, H1-2, SOD2, RPS8, RARS1, DNAJA1, PFKM, UBA1, RPS23, SARNP, RPL23A, USP5, AP2M1, SSBP1, SRSF6, HNRNPA2B1, DDX18, QDPR, RAB6A, NUP93, ENO2, AFG3L2, EIF4A3, TPI1, MAPK1, SLC25A11, NUMA1, MIF, GTPBP4, HEXB, EIF4H, TRMT112, CCDC124, RPL6, LRRFIP1, SEPTIN9, RPSA, CROCC, VDAC1, CAPNS1, ANXA3, RBM25, RCN1, LRPPRC, TFRC, PSMD2, PRMT5, PAFAH1B3, HSPD1, LRRC59, TOP2A, IQGAP2, HSPH1, RCC2, HARS1, FAM120A, EIF2B1, DHX30, NUDC, DECR1, MANF, RTRAF, TRA2B, PLS3, GLS, MRPL12, SQSTM1, PCK2, PNPT1, EIF3B, SSRP1, CLNS1A, NPEPPS, DCPS, HSPA8, MDH2, HMGB1, DYNC1H1, HSPA5, TARDBP, FKBP3, MYBBP1A, PTGR1, AHNAK2, RPL7A, RAP1B, ACOT7, HPRT1, FLNC, PBXIP1, TMED9, GSS, NDUFB6, GART, UTRN, NCLN, OCIAD1, TST, EEF1D, VIM, TXNDC17, RAB21, AHSA1, TWF1, RPL9, TMX1, PDS5A, FARSA, HSPB1, NOP58, NME1, NDUFB10, DLD, GSTO1, GSTK1, TAGLN2, RBM14, ATP2A2, STT3A, DDX21, PNN, NUCLEOLIN, ANXA7, RPS7, CUL2, PMVK, SERBP1, CDC5L, PFDN1, MTCH2, RBM39, RPL4, PPAT, RAB10, PSMA2, TRAPPC3, EPRS1, BLVRB, PNP, DDX27, FTH1, PRPF19, G6PD, SET, ATP5PO, IDH1, KATNAL2, TUFM, PSAT1, RPS6, NSUN2, DBN1, RAB8A, RPL28, PAICS, YARS1, SRP68, NAT10, NAP1L1, B2M, ANP32A, SRM, FASTKD4, PPCS, HNRNPH3, SUCLG1, COXFA4, EIF3J, WDR1, DCTPP1, ADSS2, UBE2L3, PA2G4, ACTR3, GTF2I, PGRMC1, SPAG9, NDUFAF2, OLA1, NAA15, GPI, SUMO2, SNRPA1, PRKACA, PSMD3, PDIA4, EBP, CCDC86, ZYX, CYCS, COX5B, APRT, IGF2BP2, SOD1, GSR, CLPX, RPS20, SNRNP200, CACYBP, SEC61A1, EEF1A2, GLO1, MYO1B, ATP5F1B, ADK, PSMA1, NIBAN2, DLAT, HINT1, RPL37A, SF3B3, CS, MDC1, PSMD5, IGF2R, RRP12, PABPC4, RO60, API5, SH3BGRL3, TMCO1, CALR, CAPRIN1, CTTN, LMAN2, PLIN3, COPG1, CAPN2, UBA2, S100A10, SSB, PDHB, LAP3, CKB, LYPLA1, LRBA, KPNA2, ATP5ME, RPL18, TLN1, CSNK1A1, ACTR2, DHFR, TRIM25, VPS35, LARS1, CLTC, ASNS, PELP1, CNBP, ALDH9A1, RSL1D1, POLR2H, CHD4, SHMT2, DTYMK, CIRBP, BCLAF1, TXNRD1, TXNL1, PCNP, LAMP1, ATXN10, PSMD4, PRPF40A, VDAC3, CLIC4, RAB7A, NCBP1, BUB3, EIF4G1, SAE1, YBX1, TMED10, YWHAZ, IMPDH2, GRPEL1, DNAJC9, EIF3I, SFXN1, APEH, DYNLL1, MCM7, GSTM3, HNRNPH1, RUVBL1, FBL, MYH14, ECI1, HP1BP3, NCAPG, RALY, H1-10, TFG, GRB2, COTL1, HSP90B1, SEPTIN7, RPL8, EWSR1, NUTF2, BAG3, HNRNPA0, FUS, PSMC3, NIPSNAP1, SRI, DARS1, PYCR3, G3BP1, RPS13, MYO1C, AK3, NTPCR, YWHAH, PFN2, TECR, ASPH, MACROH2A1, HNRNPF, TPR, PNPO, CPNE3, ERH, DBI, SH3GL1, PFN1, CCT2, ECPAS, SRP9, NOC3L, HNRNPK, GSTP1, PSME3, PRKAR2A, PSMC2, CTNNA1, KPNA3, CORO1C, UNC45A, SMC4, RRP9, ACTN4, FKBP8, RPS2, PYGB, HMGB3, MOGS, VCP, ELAVL1, HSD17B12, CBX3, EIF6, PHGDH, FLNA, RACK1, NUDCD2, LRRC47, NDUFS1, H4C1, RTN4, EEA1, SYNCRIP, ISOC1, TBCB, YWHAB, DYNC1LI1, SNX2, STMN1, CANX, COX5A, DNAJB11, SAR1A, KHDRBS1, MT-CO2, DDX1, PDCD6IP, EIF3H, ENO1, HNRNPA3, ETF1, PCBP1, LMNA, ATL3, EMG1, PDCD11, AHCYL1, CAP1, MATR3, IDH3B, MDH1, RAB5C, ESD, SEPTIN11, CHORDC1, DPYSL2, KLC1, RRBP1, MTHFD1, BTF3, TBCA, PRPS1, HSD17B4, TKT, AIFM1, SQOR, CAPN1, HDAC1, TXNDC5, U2SURP, AP2A1, PSMB3, APMAP, EIF3K, IQGAP1, ATP5MG, TOP1, DDB1, DDX5, SNRPD2, DHCR7, NIPSNAP3A, EEF1G, PRDX3, PFKP, IDE, TKFC, CYRIB, BZW1, RPL36, DERL1, UGDH, PGK1, KPNB1, LMNB1, RPL36A, EIF3D, CLTA, SRRM2, LACTB2, EIF2S1, HNRNPDL, FABP5, AP3D1, PCNA, RPL29, RPS16, MCM6, CAPZB, GLRX3, TRIM28, FARSB, NDUFS3, CLIC1, RPN2, PSMB4, PPME1, AIP, CNDP2, SLIRP, VAPB, SFPQ, RPL22L1, RPL15, SRSF3, SSR1, TALDO1, DRG1, RPS12, RPS11, SF3B2, RAB13, ITGB1, FLII, PDHA1, TMEM214, COMT, RFC3, RPS27A, H1-4, EFHD2, NSFL1C, TCP1, ANKFY1, SND1, GMPPB, HEATR1, TCEA1, SRSF2, PEBP1, CCDC47, CSTB, CTNNB1, PARK7, DUSP3, PTGES3, IMPA1, GRHPR, GLOD4, VAPA, PABPN1, DHX9, PSMD8, NHERF1, RPL19, CSDE1, PPP2R1A, PDIA6, HADH, CYB5R3, PSMD7, SIGMAR1, IPO9, DEK, CDC37, RPL35, RHOA, FAM50A, SLC25A13, RPL21, NME2, MCM2, ACAT1, PSMC5, PSMB1, RPL32, DNMT1, SCYL1, EEF1E1, SHLD2, SMARCA5, SEC31A, CMPK1, TNPO1, MTAP, CTNND1, VCL, UBL4A, HSPA9, LETM1, ATP5F1A, NTMT1, RPL31, LMAN1, DDX23, HDGFL2, MTHFD2, LSM3, UBA6, DNAJC8, PACSIN2, ALDH18A1, TUBA4A, TRIP10, G3BP2, ATP6V1B2, MYH10, SUCLG2, DKC1, COASY, PGAM5, RPL22, SF3B5, LONP1, FLNB, RPS18, LYAR, ETFA, HSPA4L, SNRPD1, RPS27, AKR1B1, EIF4A2, LRPAP1, CHMP4B, U2AF2, SMC2, RBBP4, SNRPF, CBR1, BASP1

Column: pone.0224148.s008.xlsx-HouseKeeping-GeneNames
Caption: expressed proteins, 257 are common to the four cell lines (Materials and methods and **S3 Table**)  Subdatasets of interest in proteomic expression analyses.It contains the ANOVA-significant proteins, the proteins up- and downregulated in the three prostate cancer cell lines as compared to the benign PNT1A cell line, the proteins up- and downregulated in the castration-resistant (CR: DU145 and PC3) cell lines as compared to the castration-sensitive (CS: LNCaP) cell line, and the proteins identified only in the CR or CS contexts (CR_only, CS_only).(XLSX)  Click here for additional data file
Genes (237): HSPA8, ALDOA, CCT3, RPL15, TPT1, FKBP1A, VIM, ATP5ME, SNRPD3, H4C1, SNRPD1, HNRNPU, EEF1G, RPL14, SFPQ, RPS7, VCP, RPS6, NONO, TXN, HNRNPH1, TUBB4B, CLTC, PCBP1, PPIB, PRDX6, HNRNPK, FABP5, ANXA1, STMN1, HSP90B1, PAICS, YWHAZ, RPL17, FASN, AHCY, RPL18A, PGAM1, NAP1L1, CBX3, RPL13, RACK1, EEF1D, RPL34, HNRNPD, H1-4, VDAC1, RPS13, PKM, RPL23A, RPS27, RPL5, RPL30, CCT7, RPSA, HSP90AA1, ACTN4, CDC37, ANXA5, ILF3, HSPD1, RPL21, CSTB, RPS18, YWHAE, RPL12, RPS3A, RPL18, NUCLEOLIN, SSBP1, CCT8, EEF2, TPI1, FKBP3, RPS23, GANAB, APEX1, SNRPD2, RPL24, RPS15A, ATP5F1A, KRT18, PHB2, UCHL1, GAPDH, PDIA3, PPA1, APRT, LDHB, RPS14, SLC25A3, YWHAG, ATP5F1B, STIP1, ETFB, RPL27, GLO1, ERH, RPL36, PTBP1, ENO1, RPL23, PFN1, KPNB1, RPL19, HNRNPA2B1, SLC25A5, EIF4A1, RPL7A, HSPE1, PGK1, TKT, PCBP2, LGALS1, PTGES3, RPL29, XRCC6, GPI, HSPA9, CALR, HNRNPM, ATP5PO, RPS25, FAU, HMGB1, YWHAQ, SFN, RPS19, PRDX2, TPM4, RPS27A, RPL35, RPL27A, RANBP1, RPL35A, RPL13A, SRSF3, PHGDH, YBX1, HSPB1, PARK7, RPL8, CFL1, MYL6, RPS12, MGST1, MDH1, RPS10, YWHAB, TCP1, TALDO1, RPL38, CCT5, HNRNPC, RPL6, RPL7, PPIA, MYH9, LRRC59, RPL10A, TAGLN2, CSE1L, RAB1A, LMNA, IMPDH2, PRDX1, VDAC2, LDHA, SOD1, PCNA, RAN, H1-5, RPS8, PGD, CLIC1, CS, PHB1, RPS16, CCT2, RPS9, SNRPE, TBCA, RPS2, NME2, ARHGDIA, RPS20, XRCC5, HINT1, RPL11, SRSF1, RPS4X, MSN, GOT2, PRDX3, PDIA4, CCT6A, PEBP1, PDIA6, TUBB, RPS5, SUMO2, RPS11, RPL26, RPL22, RPL31, RPL32, MIF, DBI, BOLA2, RPS29, CACYBP, CAPZA1, H1-2, RPS3, S100A10, RPL9, RPL28, ANP32A, NQO1, RPS21, CCT4, RPL4, ILF2, SET, MDH2, NPM1, RAB6A, CKB, KHSRP, RPL3, RPS28, HSPA5, NACA, DYNLL1, P4HB, S100A6, HSPA1A

Column: pone.0224148.s008.xlsx-ANOVA_significant-GeneNames
Genes (43): HYOU1, ACTN1, PLS3, NME2, PSME1, ELOC, GSTK1, RHOA, GOT2, SRI, DNAJB1, LDHA, EHD4, RNH1, RAB7A, TMEM33, MYH10, FLNA, SEPTIN9, DSTN, CSTB, RUVBL2, CCT6A, MATR3, VDAC1, MYBBP1A, OCIAD1, RAB10, HNRNPA2B1, RUVBL1, CCT3, STIP1, PDCD11, LAP3, ANXA11, ZYX, CHMP4B, FSCN1, HINT1, NOP2, STOML2, OXCT1, VCL

Column: pone.0224148.s008.xlsx-LNCaP_UP-GeneNames
Genes (216): SLC25A6, FKBP4, FAM162A, KRT18, SORD, TKFC, SFXN1, MTCH2, PARP1, NIPSNAP3A, EIF4A2, CCAR2, OLA1, LMNB1, PCNP, RNH1, CKAP4, NOLC1, ETFA, LETM1, COPG1, LRRC47, COPZ1, DKC1, MLEC, ATP5PO, G3BP2, PACSIN2, SRI, APEH, ACAT1, HSPA8, AHCYL1, COPS4, SLC25A11, AIFM1, DLAT, TUBA4A, HSPA6, SND1, BCLAF1, NUDC, DSTN, AFG3L2, TIMM44, NTPCR, PARK7, DCXR, RPL22L1, IPO9, SET, DIAPH1, NDUFB6, TOMM70, RRBP1, KTN1, PSPH, TUBB4B, GET3, SRP14, PRPF40A, PYCR3, HSPE1, CAT, KHSRP, TST, CNDP2, SUCLG1, GFUS, NES, UBE2I, IDH3A, TRIM25, DAZAP1, EEF2, DDX39A, DPP3, ANXA6, SEC31A, HSPH1, NHERF1, HSP90B1, PPIB, HMGB2, PFKL, SLC25A22, ATP5MG, EEA1, DLD, GRPEL1, SERPINB6, CALR, EEF1A2, ECI1, CBX3, AKR1A1, FBL, ATP5PD, ANXA11, STUB1, SPAG9, FKBP8, ATP6V1A, TUBB, ARHGDIA, CNBP, HSPD1, AK1, AK4, PEBP1, HSD17B10, PAICS, ACO2, MDH2, PFKM, TBCA, SCP2, IDH1, MIA3, GMPS, RAB5C, SUCLG2, SEC61A1, HNRNPU, CCDC124, NDUFB4, CPNE3, PRDX3, YWHAG, HSPA9, IDH2, CTSD, GART, GATD3, HMGB1, PDHA1, HNRNPD, SEC63, MACROH2A1, MTDH, UBE2M, PYCR1, NOP56, NSF, PCNA, NIPSNAP2, ECH1, TALDO1, CORO1B, BAG6, PMVK, PSMD13, PHB1, HDLBP, PPA1, GSTM3, UNC45A, PCK2, SEPTIN11, ATP5PB, CBX1, ETFB, TRIM28, TAF15, FH, SLC25A13, SEC13, PHB2, RAD23B, NAP1L4, ATP5F1A, RAB7A, RNPEP, CTNNA1, CAND1, CD9, ATAD3A, ALDH18A1, PRDX2, PHGDH, HSD17B4, CKAP5, YWHAE, AK3, RPL36A, CKB, SSB, SLC25A1, PRDX6, PPIF, ECHS1, CHMP4B, DBI, HSPB1, CTNNB1, BLVRB, NUMA1, COXFA4, CSTB, SRM, PSMD6, RAB5B, GPI, CS, UBQLN1, ATP5F1C, HK1, SYNGR2, LDHA, H4C1, RALY, GSS, ATP5F1B, PABPN1, MAOA, PPAT

Column: pone.0224148.s008.xlsx-LNCaP_DOWN-GeneNames
Genes (214): PLS3, GSTP1, EIF3D, TXNDC5, TKT, ARL6IP1, LGALS1, SPTAN1, ARPC1B, CTTN, CCT3, ABCE1, ACP1, CTSA, TXNL1, RAN, RUVBL2, NUDT5, MOGS, PSMB2, SERPINH1, CLIC4, ADH5, EFHD2, B2M, PITPNB, ANXA5, CCT8, PGAM1, EFTUD2, KPNA2, COLGALT1, KRR1, MANF, HNRNPH3, CCT2, SARNP, CCT6A, TCP1, MYL6, PDIA6, SRP54, DECR1, SLIRP, CCT7, LMNA, NAA15, HNRNPA2B1, CDC37, ARF4, BAG2, G6PD, HNRNPL, KPNB1, RANBP1, RPS5, MGST1, ANP32E, HSD17B11, STAT1, SAE1, IPO5, PSMC1, RTN4, CLTC, CTPS1, DHX30, PFKP, CANX, MTAP, NUDCD2, SWAP70, UBA2, SUB1, ESYT1, CCT5, DUT, TXNRD1, SQSTM1, RUVBL1, SMARCA5, TXNDC12, EIF2S2, DARS1, LRPPRC, TLN1, GNB1, TPM3, KARS1, PFN2, LTA4H, BASP1, LASP1, MYO1C, GNAI2, TAGLN2, NCLN, AKR1B1, ANXA1, ITGB1, PYGL, MAPRE1, PRDX1, YWHAH, MCM4, GALNT2, NUP155, PSME2, ACAT2, ALDOA, CYRIB, SUPT16H, VAPA, PFAS, CAST, PSMC3, MDH1, YWHAZ, FABP5, AP3B1, PSMA7, CLNS1A, TPM4, DERL1, DNAJC9, RAB13, SUGT1, KPNA3, CYB5B, ITGB6, MYH10, SCFD1, PTGES3, FLNC, SF3B3, EIF2S1, MTHFD2, NUP93, CYB5R3, PLS1, SCO1, PRPF6, SEPTIN7, ALYREF, MYO1B, SPR, FDPS, HNRNPAB, PLEC, MCM6, SPTBN1, TOP2A, TPT1, RPS3A, RAB21, UCHL1, CLIC1, CAD, TMEM33, TWF1, GLS, STIP1, PSMB3, CALU, ABHD14B, CISD2, DDX1, PNPT1, TMX1, ERP29, SSRP1, ASPH, TUBA1C, CROCC, SLC3A2, CORO1C, CAP1, KIF5B, CCT4, EZR, SDHA, NNMT, OCIAD1, XPO1, P4HA1, WDR1, MSN, HP1BP3, RAP1B, MCM5, CFL2, CLTA, GCLM, ADAR, IMPA1, TRIP10, S100A6, SLC25A3, EIF6, HPRT1, P4HB, MYH9, TXN, PKM, SAR1A, VIM, ANXA7, AHNAK2, HDAC1, AHNAK, YWHAQ, USP14, MTHFD1, TCEA1

Column: pone.0224148.s008.xlsx-DU145_UP-GeneNames
Genes (75): SPTAN1, PFN1, COTL1, SHLD2, S100A10, CFL2, GLS, TXN, TXNRD1, PKM, YWHAQ, PTGES3, RAB10, SRI, EFHD2, RNPEP, CBR1, RAB7A, UBQLN1, LDHA, PLS3, TBCB, CTNND1, SLC25A6, CNBP, PACSIN2, EHD4, DPP3, MYO1C, CLIC1, EIF3F, LGALS1, DPYSL2, TAGLN2, CKB, LMNA, IPO9, ARPC4, UFC1, ANXA3, ANXA1, NTPCR, CAPN2, DEK, ALDOA, RDX, PFN2, PPP1CB, CPNE3, RAB5B, CTNNB1, MYL6, DCTN1, CAPZB, KRT18, NQO1, RAD23B, TPM4, CAPNS1, ERO1A, NES, CSTB, FSCN1, AHNAK2, MSN, ATL3, RAB5C, TGM2, RPL36A, HMGB3, S100A6, DNAJB1, PAK2, ANXA11, ACTN1

Column: pone.0224148.s008.xlsx-DU145_DOWN-GeneNames
Genes (91): CTPS1, DERL1, PPA1, FH, HNRNPAB, HINT1, THEM6, ACOT7, PNPT1, CCT3, SSBP1, PDIA4, NDUFAF2, AIMP1, BCAP31, TCOF1, GOT2, PSMC6, IDH3A, USP14, CCT8, LARS1, DKC1, CTSA, PRDX4, NUDCD2, AIFM1, SORD, EIF2S2, RUVBL1, CANX, GCN1, SUCLA2, CCT5, SND1, PRDX1, STOML2, RTRAF, KARS1, PGRMC1, ATAD3A, PHGDH, CYCS, OCIAD1, DDB1, TOP1, RANGAP1, RRP9, APEH, UQCRC1, AK2, CDC37, SPR, TCP1, AFG3L2, VDAC1, ETFA, DDX1, HIC2, TIMM44, UBA1, CYC1, ATP5PB, STT3A, CCT6A, PYCR1, MANF, RUVBL2, MACROH2A1, UBA2, NASP, IMPDH2, GCLM, XPOT, RAN, UBE2M, PSMD6, SSRP1, ETFB, MYBBP1A, FEN1, SFXN1, IPO7, FLNC, PPIB, MYH10, HNRNPA2B1, DLD, SUCLG2, VBP1, PAICS

Column: pone.0224148.s008.xlsx-PC3_UP-GeneNames
Genes (171): CPNE3, SUCLG1, PKM, ITGB6, MSN, TRIM25, FKBP1A, PPA1, PAICS, SBDS, COPS4, PPIF, PSME1, UBL4A, LGALS1, NSFL1C, KRT18, ACTR3, CSTB, PGLS, COPZ1, ACTN1, ARPC4, DPP3, NME2, PRKAR1A, NME1, NPEPPS, TUBB4B, DSTN, NES, OLA1, DECR1, PRDX6, PPIB, FKBP8, SEC22B, MYDGF, B2M, DPYSL2, COTL1, KIFBP, ATP6V1A, RAB5B, SPAG9, CYC1, PGRMC1, TMCO1, NTPCR, GET3, MTCH2, PEBP1, RHOA, SH3BGRL3, DNAJC9, LMAN1, ELOC, MAP1B, SNX3, HK1, PSMC3, RDH11, PGM1, RAB10, PCNA, ARCN1, ARPC2, SUCLG2, PLEC, LRRC47, FABP5, MTHFD1, CORO1B, ANXA3, GSTM3, PFKL, HSPBP1, EIF4A2, HSP90B1, AK4, FH, TXNL1, RTN4, ARHGDIA, SEC13, ADSS2, CAPNS1, SCYL1, SCP2, TRIM28, AHCYL1, ISG15, GSTK1, NAP1L4, SAR1A, PSME2, SEC24C, MIA3, EIF2S1, VCL, IGF2BP2, TOMM70, ZYX, CNPY2, AP2M1, CUL2, GFUS, DENR, SYNGR2, CBR1, SERPINB6, PLS3, CHMP4B, ANXA6, PYGB, CLIC1, HSPH1, CTNNB1, SEC23A, RTRAF, SRM, EFHD2, FSCN1, RAB7A, EHD4, DDX39A, HSPA6, MLEC, TPT1, ARPC3, CAPN2, ANXA11, FAM50A, CAT, DNAJB1, TWF2, ATAD3A, SRI, RNH1, TGM2, GRB2, BZW1, GART, SEC61A1, EHD1, EIF4A3, RAB21, ANXA5, TUBB, PSMD9, SLC25A22, PRDX2, NHERF1, SEPTIN9, NSF, RAB8A, RPL36A, TAGLN2, SUMO2, GNAI2, APEH, HSPA8, DIABLO, RRBP1, CKAP4, DBN1, SLC25A13, SKP1, CTNND1, EEF1A2, FLNA

Column: pone.0224148.s008.xlsx-PC3_DOWN-GeneNames
Genes (152): MATR3, EFTUD2, NOLC1, H1-5, OXCT1, PRDX4, PRDX1, MCM7, SEPTIN7, RPS3A, CCT4, PSMD4, YWHAE, CCT5, NUP155, OAT, RPS7, GALNT2, KPNA3, TXNDC5, MCM6, LRPPRC, SMC3, PFAS, VDAC1, ANP32A, NNMT, IARS1, SRRM2, ERLIN1, AP1G1, TXNDC12, KARS1, PGM2, PPME1, VCP, LMNB2, CCT3, SSRP1, HNRNPA2B1, GSTO1, EIF3H, RPL11, RPS5, PSMB3, RPS10, CCT2, OCIAD1, SUPT16H, SLIRP, XPO1, SMC2, SDHA, TLN1, GCLM, BASP1, FLNC, AIMP1, MTHFD2, TCOF1, CTPS1, HDAC1, DDX1, CLTC, MYO1C, HNRNPC, RAB13, KPNA2, C1QBP, CHD4, RUVBL2, MYBBP1A, TCP1, GOT2, SMC1A, CCT7, PRPF19, NCLN, NEMF, ANP32B, NOP2, MCM4, WDR1, CCT6A, LYAR, PDS5A, RAD23B, RPL4, MYH10, RPS4X, SF3A1, UCHL1, BOLA2, AKR1B1, GLOD4, CLTA, NUDT21, YBX1, CANX, HEXB, STIP1, IDE, SUGT1, SQSTM1, LAP3, PFKP, GPI, EIF3D, ANP32E, FEN1, SMARCA5, TKT, NUP205, AP3B1, APEX1, SMC4, HINT1, PSME3, ILF2, STT3A, PDCD11, ALYREF, NAA15, RANBP1, STOML2, COX5B, SUPT6H, STRAP, PRPF8, DUT, RPL7, FBL, GLS, TOP2A, RUVBL1, PELP1, PSMD5, HADHA, KHDRBS1, ALDH18A1, TRIP13, SF3B3, HYOU1, HSPA4, CCT8, SYNCRIP, GLRX3, SCFD1, MGST1, NUDCD2, SNRNP70, BAG2

Column: pone.0224148.s008.xlsx-PC_VS_PNT1A-Proteins_upregulated_in_LNCaP_DU145_and_PC3_as_compared_to_PNT1A
Genes (31): DDX1, NES, CCT5, GCLM, HNRNPA2B1, NTPCR, CANX, KRT18, CCT8, CCT6A, CCT3, CPNE3, RPL36A, SSRP1, FLNC, NUDCD2, PRDX1, CTPS1, MYH10, TCP1, OCIAD1, DPP3, RUVBL2, KARS1, RUVBL1, CSTB, RAB5B, RAB7A, CTNNB1, ANXA11, SRI

Column: pone.0224148.s008.xlsx-CR_UP_VS_CS-GeneNames
Genes (129): CDC42, RAB21, PKM, PGLS, P4HA1, OTUB1, TPT1, CLIC4, CAST, ACTN4, CBR1, GNB1, PTGES3, PLEC, CFL2, TXNDC5, CLIC1, SH3BGRL3, COTL1, ERP29, ADSS2, G6PD, GSTP1, BAG2, ARPC1B, LMNA, ARPC4, RTN4, VIM, VAT1, TAGLN2, DPYSL2, MDH1, ANXA3, RAB10, RAB6A, TWF1, ANXA7, MYOF, YWHAZ, PFN2, DNAJC9, CTSA, CYB5R3, FLNB, ITGB1, PLIN3, IPO5, EHD4, PYGL, CAPZB, CAPNS1, ACTN1, FABP5, CYRIB, AHNAK2, TXNRD1, IMPA1, AIP, DYNLL1, PSMB4, AHNAK, PAK2, TUBB3, EEF1B2, MOGS, ANXA1, FSCN1, TXNL1, FLNC, ATP2A2, TSN, RAB1A, SARNP, PSME2, MYO1B, STMN1, ABCE1, PPP1CA, KPNA4, TMX1, HPRT1, CAP1, TLN1, ABHD14B, STAT1, ACP1, P4HB, YWHAH, LGALS1, KRR1, CLTA, ITGA3, NCEH1, ANXA5, ARPC3, SEPTIN9, PGM1, MSN, SPTAN1, PLS3, EFHD2, RAP1B, ARL6IP1, ESYT1, KPNA3, KRT18, CROCC, RDH11, IQGAP1, EZR, CORO1C, FLNA, LTA4H, VPS29, EHD1, SERPINH1, CYB5B, SRI, ANXA4, GNAI2, HP1BP3, SPTBN1, CAPN2, GSTK1, PDCD10, EIF6, MYL6, EIF5

Column: pone.0224148.s008.xlsx-CR_DOWN_VS_CS-GeneNames
Genes (130): HSD17B4, CCT3, PSMD3, U2SURP, IMPDH2, GMPS, DCPS, AIMP1, HNRNPD, NOP2, MYBBP1A, AK4, RPS4X, ACAT1, PAICS, NIPSNAP3A, YWHAE, STT3A, LETM1, HNRNPA0, SMC1A, RPL22L1, PHGDH, FARSA, NUCLEOLIN, RPS15, HYOU1, ALDH9A1, CS, LONP1, MT-CO2, TCOF1, XPO7, ILF3, AFG3L2, COX5B, NUP210, DIAPH1, TIMM44, NDUFB6, SND1, HSD17B10, NOP56, PSMD13, ATP5F1B, ETFB, PFKM, DLD, ATP5PD, ATP5F1A, MAPK1, IDH1, NPM1, RPSA, CAT, SF3A1, UQCRC2, ATP5PB, PRKDC, EIF4A1, TALDO1, SORD, PRDX3, GATD3, CKAP5, MIA3, TUBA4A, DLAT, CCDC124, JUP, IMMT, PDHA1, DDX21, SLC25A11, PARP1, STRAP, MTCH2, ATP6V1A, GSTM3, PRDX4, FH, PSMD7, ATP5PO, FKBP4, ECH1, MDH2, TBCA, ATP1A1, STOML2, HSPB1, PARK7, COXFA4, PPIB, FBL, NOP58, DDX6, NHERF1, CNDP2, PHB2, IDH2, ALDH18A1, G3BP2, HSPD1, AK2, SERBP1, C1QBP, HINT1, FASN, SUCLG2, AIFM1, ECHS1, SET, ETFA, SFPQ, NUMA1, CKB, MATR3, LAP3, TKFC, DHRS7, ILF2, PHB1, USO1, NOLC1, CSDE1, SLC25A1, LMNB1, VDAC1, TRAP1, MACROH2A1
